Paper: PMC6714083
Source: Rummagene, which extracts columns of genes from supplementary tables. Genes are given as human symbols even where the study used another organism, and not in the table's order.

Column: 13287_2019_1383_MOESM4_ESM.xlsx-Gene_List_DEG_data-Symbols; 13287_2019_1383_MOESM4_ESM.xlsx-Up_Gene_exprs-Gene_Symbol
Caption: alpha 2 (COL8A2), collagen type XI alpha 1 (COL11A1), collagen Type XIV Alpha 1 (COL1**4**)  Raw data of RNA sequence. Detail of differential gene expression and fold of change between case and control. A: DMEM, B: MSCs CM, C: BMC CM, D: BMC-MSCs CM. 2,3,6: No. of patient (XLSX 40 kb)
Genes (62): ANLN, ASPM, AURKA, AURKB, BIRC5, BORA, BUB1, BUB1B, CCNB2, CCND1, CCNF, CDC20, CDC25A, CDC25C, CDC45, CDC6, CDCA2, CDCA3, CDCA5, CDK1, CDKN3, CENPE, CENPF, CEP55, DBF4B, ERCC6L, ESCO2, FOXM1, GINS1, HJURP, KIF11, KIF15, KIF18B, KIF20B, KIF2C, KNL1, KNSTRN, KNTC1, MCM10, MCM8, MKI67, MMP1, NDC80, NEK2, NUF2, OIP5, PBK, PKMYT1, PLK1, PTTG1, SACK1D, SGO1, SHCBP1, SKA1, SKA3, SPAG5, SPC24, SPC25, STIL, TOP2A, TPX2, XRCC2

Column: 13287_2019_1383_MOESM4_ESM.xlsx-Gene_List_DEG_data-Symbols_1; 13287_2019_1383_MOESM4_ESM.xlsx-Dn_Gene_exprs-Gene_Symbol
Genes (36): ACTA2, ADAMTS10, ADAMTS16, ASPN, CHADL, CILP2, COL11A1, COL14A1, COL16A1, COL8A2, COMP, ECM2, EPYC, FBLN5, FN1, FOXC1, ITGA7, MATN3, MFAP4, MFAP5, MFGE8, MGP, MMP11, MMP13, NES, NPHP3, NPNT, PAPLN, PODNL1, RPS19, SBSN, SERPINF1, SLIT3, THBS2, TNXB, WNT11
